Paper: PMC3463726
Gene lists read by software from the paper's tables and supplementary files (Rummagene). Names were converted to human gene symbols, whatever the organism studied; row order is not kept.

Column: v1.xml-Table_1-Gene
Genes (11): ADAMTS4, MMP13, MMP3, TLR2, CXCL8, IL10, MMP1, IL1B, IL4, IL6, ADAMTS5
